Paper: PMC7131892 (part 25 of 222)
Gene lists read by software from the paper's tables and supplementary files (Rummagene). Names were converted to human gene symbols, whatever the organism studied; row order is not kept.

Column: NIHMS1554664-supplement-Sup_DataSet_5.xlsx-GO_MDD-Unnamed_20
Caption: top of the list by performing an incremental enrichment analysis (Methods, see Supplementary Data 4–**5**)  Supplementary Data 5 Gene ontologies of brain disorder risk genes based on cMAGMA
Genes (225): ACSL3, ACTN1, ACTN2, ADORA2A, AGRN, AHR, ALAS1, AP5M1, APP, ASIC2, ATP12A, ATP5F1B, AUNIP, BCL11A, BCL11B, BOD1, CACNG6, CADM2, CAMSAP3, CAMTA1, CCL7, CCNT2, CCT4, CD320, CD4, CD59, CDC5L, CDC73, CHD3, CIRBP, CLINT1, CLU, CMPK1, CPEB4, CPSF7, CSNK2A2, CTSH, CUL7, CXADR, CXCR2, CYP3A4, DERA, DMPK, DNAI4, DTNA, ECE1, EIF3D, EIF4H, EIF5, ELAVL1, ELL3, EMX1, EPHA7, EPHB2, EPS15, ERLIN2, FANCL, FCGR2B, FGF10, FKBP1A, FOSL2, GABRA4, GABRG2, GATA3, GBF1, GLRB, GMPR, GNAL, GNAT1, GPX1, GRIA1, GRID2, GRIN1, GRM5, GSDME, GSK3A, GSK3B, GSTA4, GSTO1, HACE1, HARS1, HAUS4, HEYL, HNF4G, HNRNPC, HNRNPD, HOXD9, HSP90AA1, HYAL1, IDI1, IFIH1, IGSF9B, IK, INSR, IQGAP2, IQSEC1, ITPKB, KANSL3, KAT2A, KAT8, KCNAB2, KDM3A, KDM5B, KIF2A, KIT, KLF7, KMT2A, LAMB1, LHX2, LRRK2, LTBP3, MAK, MAP2K1, MED1, MIEF2, MKKS, MPPE1, MRPL37, MYBPH, MYPN, NBN, NCAPH, NEK6, NIBAN2, NLRC4, NME4, NOTCH1, NR1H4, NR3C1, NR3C2, NR4A1, NRP1, NTRK3, OPRD1, PADI4, PAIP2, PAX2, PCID2, PDE4D, PDPR, PGM1, PIH1D1, PIK3C2A, PIKFYVE, PIP4K2C, PLA2G3, PLCB3, PLEKHM2, POLR1A, POPDC3, POU4F3, PPARGC1A, PPP1R13B, PPP1R7, PPP1R9B, PPP2R5B, PPP2R5D, PPP3CA, PRCP, PROX1, PRRT2, PSMD11, PSMD3, PTN, PTPA, PTPN3, PYGM, QRSL1, RAB4A, RAPGEF2, RAPGEF6, RARRES2, RFC3, RHOA, ROPN1B, RPL23, RTN4, RTP2, RYR2, SALL1, SCAI, SCD, SDK1, SFRP1, SIN3A, SIPA1L1, SLC1A2, SLC1A3, SLC25A17, SLC4A9, SLC9B1, SMARCD3, SMO, SOX5, SPPL3, SRA1, ST8SIA2, SYNE2, SYT10, TAS2R31, TCF7L1, TFRC, TNKS, TPR, TRAF1, TRMT61A, TRPS1, TSPAN2, TSPAN32, TTYH1, UGT1A4, UGT2B7, UMPS, USP10, UTP25, VANGL2, VAPA, VPS16, WASF2, WDR1, WIPI1, XPO4, ZAP70, ZGPAT, ZNF639

Column: NIHMS1554664-supplement-Sup_DataSet_5.xlsx-GO_MDD-Unnamed_21
Caption: top of the list by performing an incremental enrichment analysis (Methods, see Supplementary Data 4–**5**)  Supplementary Data 5 Gene ontologies of brain disorder risk genes based on cMAGMA
Genes (226): ABCC5, ACSBG2, ACTB, ACTN1, ACTR3, ACVRL1, ADRB2, AGO1, AKAP8, AP3D1, APOE, APP, ARRB2, ASIC1, ATP12A, ATP1A3, ATP5F1B, AUTS2, BIRC2, BRMS1, C1QTNF3, CADM1, CAMK1D, CAPZB, CASP8, CCL2, CD1C, CD27, CDH7, CEACAM1, CEP68, CNGB1, CNTN4, COMMD1, CPLX1, CREB1, CSPG5, CTHRC1, CTSV, CXADR, DAGLA, DCN, DCT, DDX11, DLD, DMRTA2, DNAJC7, DNM1, DUSP3, DYSF, EAPP, EGR1, EIF2B3, EIF4G1, EIF5, EMX1, ENO1, EPHB1, ERBB4, ERCC2, ERCC4, ESR1, FANCC, FASTKD2, FERMT2, FGF19, FKBP1B, FOXP1, FXR1, G2E3, GABRG2, GATA4, GBP1, GFI1, GLI3, GLRX2, GLS, GNAI2, GNAT1, GNMT, GOSR2, GPER1, GRIN1, GSTA3, H2AZ2, HAO1, HCN4, HDAC5, HIPK2, HIVEP1, HMOX1, HOXD10, HPGDS, HSPA2, HSPD1, HSPE1, HSPH1, IPO8, ISL1, ITPK1, KCNIP2, KCNK2, KDM3B, KIF5A, KIFAP3, KLHL42, KMT2A, KRAS, LARP4B, LARS1, LDB1, LIN7C, LMBRD1, LRP1, MAP2, MCM4, MEF2C, MYBPC3, MYOM3, MZF1, NAGS, NDNF, NEIL2, NEK6, NINL, NME5, NOP53, NOS1, NR3C1, NR5A2, NRXN1, NSUN4, NTRK2, OPRM1, OSM, P2RX3, P2RX4, PAIP2B, PAK1, PARD6A, PARP11, PDE4B, PIF1, PIK3CD, PIK3R5, PKIA, POLR2F, POU4F3, PPP1R8, PRKCA, PRKCG, PRKN, PRM2, PSD2, PSMC5, PSMD11, PTGER3, QARS1, RAB29, RAB35, RAB3B, RAMP3, RAPGEF2, RB1, RBMS3, RBPJ, RECQL5, RNF20, ROCK1, RPL24, RRM1, RYR3, SIRT1, SLC17A8, SLC24A2, SLC4A2, SLC4A4, SLC9A1, SMARCA4, SMARCD3, SMARCE1, SMCR8, SNX3, SPTA1, SREBF1, STAM2, STK24, STON1-GTF2A1L, SUFU, SULT1A3, SUPT7L, SVIP, TAF6, TAS2R38, TAS2R50, TDG, TEC, TECR, TEX15, TGFBR3, TLR4, TMED2, TNFAIP3, TNRC6B, TRIB2, TRIM28, TRIM32, TRPV4, TSPAN17, TUT7, TXNDC9, TYMP, UBE2D3, UBE3D, UCK2, UFD1, UGT1A9, UGT2A1, UQCRQ, USF3, VAMP2, XBP1, XPO1, YWHAE, ZBTB17, ZEB2

Column: NIHMS1554664-supplement-Sup_DataSet_5.xlsx-GO_MDD-Unnamed_22
Caption: top of the list by performing an incremental enrichment analysis (Methods, see Supplementary Data 4–**5**)  Supplementary Data 5 Gene ontologies of brain disorder risk genes based on cMAGMA
Genes (223): ABCC5, ACADVL, ACOT8, ACTC1, ACVR1B, APP, ARCN1, ASIC2, ASIC4, ASS1, AURKA, AURKB, BHMT, BIN1, BLK, BRCA1, BTRC, C1QL1, C2CD5, CACNA1A, CACNA1C, CACNA1S, CACNG6, CASR, CBARP, CBL, CCL8, CCND2, CCSAP, CDC23, CDC25B, CDC73, CDH9, CDK5, CELF4, CENPA, CEP97, CHGA, CHMP1A, CLCN2, CPEB4, CPSF4, CREB1, CRK, CRYZ, CSMD1, CST3, CTHRC1, CTNNA3, CTRB1, CYLD, CYP2R1, DAG1, DDX6, DRD2, DYNC1I1, DYNC1I2, EDEM2, EEF1A2, EIF2AK4, ELP4, EMX1, EP300, EPHA4, EPHB2, EPRS1, ERBB4, ERCC8, ETAA1, EVI5, FARSA, FERMT2, FEZF2, FGF7, FGF9, FKBP9, FPR2, FZD2, GABRG2, GATA4, GCH1, GFI1, GGT1, GHRHR, GNA12, GOLPH3, GRID2, GSTK1, GSTM2, GSTM4, GSTP1, GTF3A, HCN3, HIP1, HIRA, HMGB1, HNRNPC, HSPA8, HSPH1, ID2, IGF1, IGF2BP1, ILDR2, KANSL1, KAT2A, KDM4B, KDR, KEAP1, KLB, LATS1, LMAN1, LRCH4, LRP6, LRRK2, MAGI2, MAN2A2, MAPRE1, MARCHF5, MDFIC, MEPCE, MIER1, MIPEP, MT3, MTERF4, MUL1, MVP, MYH7B, MYOM3, NAV3, NEBL, NEK4, NEK6, NFE2L2, NFKB2, NKX6-2, NMI, NOP53, NOS3, NR4A3, NUFIP2, NUP155, OLFM4, OPRM1, OPTN, OTX1, P2RX7, P2RY6, P3H1, PABPC1, PAQR8, PBX1, PCDHB4, PDCL3, PDE2A, PDE4B, PHF13, PIF1, PPARGC1A, PPIE, PPP6C, PPT1, PRKCQ, PRLH, PSD3, PSMC1, PTPA, RAB3GAP1, RANGRF, RAP2A, RASGRP1, RCBTB2, RGS2, RHBDD3, RNF126, RNF19B, RORA, RPGRIP1L, RRP12, RYR2, SELP, SEMA5A, SESTD1, SETX, SIRT1, SIRT5, SIRT6, SLC26A5, SLC35D1, SLC4A11, SNCA, SNX3, SOHLH2, SORCS3, SPX, SRI, TAF12, TAL1, TIAL1, TOR1AIP2, TP53, TRIM24, TRMT10C, TRPV4, TULP1, TYMS, UGT1A8, UGT8, UMPS, VAMP2, VIM, WBP11, WDPCP, WDR1, WHRN, XIRP2, XRCC1, ZAP70, ZBTB1, ZC3H14, ZC3H8, ZFP36L2, ZNF365, ZNHIT1

Column: NIHMS1554664-supplement-Sup_DataSet_5.xlsx-GO_MDD-Unnamed_23
Caption: top of the list by performing an incremental enrichment analysis (Methods, see Supplementary Data 4–**5**)  Supplementary Data 5 Gene ontologies of brain disorder risk genes based on cMAGMA
Genes (213): ABCC11, ACLY, ACP5, ACTB, ADARB1, ADD2, ADGRB3, ADK, AGT, ANAPC4, ANK2, ARFGEF2, ATP1A1, B4GAT1, BCL2L12, BCL6, BDNF, BMAL1, C2CD5, CAB39, CABIN1, CALCA, CALM3, CALY, CAND1, CATSPERB, CBL, CCL1, CD34, CDC23, CDH13, CDH17, CEP76, CETN3, CHST3, CLCN2, CLRN1, CNBD2, CNIH1, COASY, CPS1, CREB1, CTNNA3, CTNND1, CTRB2, CXADR, DAPK1, DDB2, DDX1, DGKI, DIMT1, DNAI3, DNALI1, DPYD, DUSP15, EEF2K, EIF3E, EIF4H, ENO1, EPC1, ERO1B, ESRP2, ESRRA, FBXL5, FBXO8, FIS1, FOXF1, GABRG2, GNAI2, GPAM, GRIA2, GRIK5, GRIN2A, GSTA4, GSTM2, HMBOX1, HOOK3, HSPH1, HTT, ICAM4, INSIG2, IP6K1, IRF3, ISL1, KCNN2, KDM6B, KIF17, KIRREL3, KLHL22, KMO, LHX2, LILRB4, LMO4, LONP2, LRP4, MAGI1, MAML3, MAN1A2, MAP2, MAP2K1, MAPK3, MAPK8IP1, MARK1, MARS2, MAST2, MDFIC, MED1, MMP14, MMP9, MMS22L, MOV10L1, MRPL34, MTERF4, MYO1A, NAA25, NARS2, NCAM2, NEK6, NIBAN2, NNAT, NOTCH3, NPFF, NPPA, NR4A1, NSFL1C, OPA1, P2RX4, PABPC1L, PARP9, PCDHA6, PCF11, PDC, PIK3CG, PIN1, PMAIP1, POLR1F, POU4F1, PPIL2, PPP1R3C, PPP3CC, PRNP, PROX1, PSAP, RAB29, RANBP3L, RARA, RARG, RASGRP1, RB1CC1, RCC1, RDX, REG3G, REST, RFX3, RGS4, RHOG, RHOU, RIMS4, RNASET2, RPL19, RPL5, RPS6KA5, RTEL1, RTF1, S100A8, SCARF1, SCLY, SCYL1, SEC61B, SEMA3A, SEMA5A, SENP6, SGIP1, SHISA6, SIX3, SLC25A1, SLC26A9, SLC9A1, SMARCB1, SMYD3, SNX3, SOBP, SPTBN1, SREBF1, SRI, STRA6, SUDS3, SYNE2, TAS2R13, TBP, TCF21, TFB1M, TFRC, TIGAR, TJP1, TMEM14A, TMEM38A, TOP2A, TP53, TP53BP1, TPX2, TRIM28, TTBK1, TWNK, TYRO3, UGT1A10, UNC79, VPS35, VPS4B, VPS54, WIPI1, WLS, ZFP36L2

Column: NIHMS1554664-supplement-Sup_DataSet_5.xlsx-GO_MDD-Unnamed_24
Caption: top of the list by performing an incremental enrichment analysis (Methods, see Supplementary Data 4–**5**)  Supplementary Data 5 Gene ontologies of brain disorder risk genes based on cMAGMA
Genes (203): ABCC11, ACACB, ACP5, ACTB, ACTR1B, ADARB1, ADGRL3, ALDOA, AMD1, ARFRP1, ARG1, ARPC3, ASNS, ATP5F1D, AVP, B9D2, BAZ2A, BBS4, BCL6, BLZF1, BMP2, BRD4, BRD8, C5, CACNA1A, CACNG8, CAPS2, CASP4, CCNB1, CCNK, CD40, CDH2, CDK5, CHP1, CLTCL1, CLU, CPEB3, CPPED1, CUL1, CXCR2, DLGAP5, DNM1L, DRD2, DRD3, DTX3L, DUT, DYNLL1, EDNRB, EIF2B5, ELAVL4, ELFN1, EPHA1, EPHA7, EPHB2, ESRRA, EXT1, FCRL3, FCSK, FES, FKBP1A, FOXC2, FSCN1, GABRA1, GAD2, GIPC1, GNA14, GNAI2, GPAA1, GRIA1, GSK3B, GSPT1, GSTA3, HCN1, HGF, HNRNPA2B1, HSD17B1, HSD17B4, ICAM5, ID1, IDUA, IGF2BP3, IL1R2, ITGB1BP1, KCNB1, KCNQ4, KIF22, KIF5C, KLF7, KLHL21, KMT2A, KNDC1, KTN1, KXD1, LEO1, LMNA, LMO4, LPIN3, MALRD1, MAPKAP1, MEF2C, MEOX2, MFHAS1, MLYCD, MMACHC, MTA2, MTRFR, NCAPH, NEK9, NOTCH3, NOX4, NRG1, NUCB2, OIP5, OPRD1, OVOL2, PAX5, PCDH17, PCDHGA2, PF4V1, PFDN5, PGM1, PHPT1, PICK1, PIN1, PLCG1, PML, PPA2, PPIL4, PPP3CA, PRDM14, PRKCZ, PRKN, PSEN1, PTGS2, PTPRK, PTPRS, PUM2, PURB, RAB14, RANBP1, RARG, RBM14, RBX1, RECQL5, RELB, RIGI, RIMS1, RNF20, ROBO1, RPGRIP1L, RPL5, RWDD1, SFRP1, SLC12A5, SLC24A1, SLC26A4, SLC39A5, SLC4A4, SLIT2, SMARCA4, SNCA, SOX6, SPRY2, SRI, SSB, STARD6, STAT1, STMN1, STMN3, STRA6, STYXL1, SYT11, TAF12, TAOK3, TAS2R40, TCN2, TEAD2, TERF1, TFDP2, TGFB1, THRA, TJP3, TNFRSF1B, TNS2, TONSL, TRIM32, TRIT1, TTN, UBTF, UCKL1, UNC45A, UQCC3, USP10, USP4, VAMP2, VRK2, VTI1B, WAC, XAB2, XIRP1, XPO6, XRCC6, ZNHIT6

Column: NIHMS1554664-supplement-Sup_DataSet_5.xlsx-GO_MDD-Unnamed_25
Caption: top of the list by performing an incremental enrichment analysis (Methods, see Supplementary Data 4–**5**)  Supplementary Data 5 Gene ontologies of brain disorder risk genes based on cMAGMA
Genes (193): AARS1, ABCC10, ACOD1, ADGRA2, ADORA1, ADORA2A, ALDH1A2, ANKRD1, APOA1, APOD, APOF, ASCC3, ATF4, ATP11B, BAZ2A, BOD1, BST1, BTBD1, C1QBP, CACNA1D, CACNG8, CAMSAP3, CAPRIN2, CCKBR, CCP110, CCR7, CD109, CDA, CHEK1, CHRNA3, CHSY3, CIT, CLASP2, CLP1, CRYM, CYP1A1, CYTH2, DAGLA, DCTD, DDX1, DHX58, DRD2, EDC4, EGR2, EIF3J, EPHA7, EPM2A, ERLIN2, ERN2, ESR1, ESRRB, FAT2, FGF21, FGF8, FGFR1, FKBP11, FKBP9, FOXO3, FZD7, GAB2, GAP43, GATA4, GCDH, GCHFR, GCKR, GCLM, GHRL, GIGYF2, GNAQ, GPER1, GPM6A, GPR4, GRHL2, GSTA5, GTF2H1, H3-3B, H4C16, HAUS4, HAVCR2, HDAC4, HPCA, HSPA2, HSPA8, HTR2A, HYAL1, IDE, IGSF21, IHH, IKZF3, IREB2, KAT2B, KCNJ2, KDM3A, KIF3A, KIF3C, KIF5B, KIF9, KSR1, LEO1, LYN, MDM2, MED1, MFHAS1, MIOX, MRGPRX2, MRPL35, MRPS10, MRPS7, MTCH1, MTMR9, MTOR, MYBPC2, NAA50, NCAN, NCK2, NOTCH1, NR1D1, NR2F1, NR3C1, NTRK2, NUDT21, OBSCN, PAX4, PCGF6, PDE1B, PDE4B, PIH1D1, PIK3CG, PKD2L2, PLXNA2, PML, POFUT3, POU4F1, PPARD, PPP1R12B, PPP1R9A, PPP3CA, PRKCA, PRKCD, PRMT6, PRSS1, PSMD14, PTPRT, PUS7, RAB14, RAB35, RAC3, RARB, REST, RGPD8, RNF125, RNF126, SCD5, SCN1B, SDF4, SEC23A, SENP2, SIRT1, SIRT5, SLC12A5, SLC26A11, SLC26A3, SLC27A5, SLC44A1, SLC45A3, SLIT2, SNX19, SOX11, SPEF1, SPRY2, SPTBN1, STAC, STX1A, SUPT20H, SYT4, TARBP2, TARDBP, TAS2R46, TEC, TM7SF3, TOMM22, TONSL, TOX, TRAT1, TTBK1, TTBK2, TTYH1, UCK1, UGT1A7, YARS2, ZC3H12A, ZFP36, ZWINT

Column: NIHMS1554664-supplement-Sup_DataSet_5.xlsx-GO_MDD-Unnamed_26
Caption: top of the list by performing an incremental enrichment analysis (Methods, see Supplementary Data 4–**5**)  Supplementary Data 5 Gene ontologies of brain disorder risk genes based on cMAGMA
Genes (182): ACACB, ACTG1, ACTN2, ACVR1B, ADD1, ADORA1, AGO2, AHCYL1, ALOX12, ANK2, ANO1, APP, ASB1, ASS1, ATP2B2, B3GAT3, BCL11A, BFAR, BLK, CACNA2D4, CAMLG, CDH20, CDK12, CDT1, CHMP2A, CHRNA3, CHSY1, CLSPN, CNOT12, CNOT2, CNTNAP2, COMT, CPEB2, CREB1, CSF3, CYP1A2, DAG1, DBH, DDT, DDX6, DERL2, DMRTA2, DRD2, DRD3, DUSP6, ECH1, EGFR, EIF3E, EPS15, ESR1, FGFR1, FKBP1A, FOXF1, FOXP1, FSD1, FURIN, FXN, GPX1, GRIN2B, GSTK1, GTF2H3, GUCY1A1, GZMB, HM13, HNRNPU, HSD17B12, HSPH1, IGF2BP3, IL10, IL23A, IL31RA, INTU, KANSL3, KCNA5, KCNC1, KHDRBS2, KIF16B, KIF4B, KLHL22, LGALS3, LIPE, LSR, LYPLA1, MAP2K3, MAP4K4, MAP9, MAPK3, MEF2C, MEOX2, MKKS, MMP15, MRPL44, MRTO4, NAA60, NEFH, NKX6-1, NME8, NPHP4, NR4A1, NR4A3, NTRK2, NUDT21, OGFOD1, P2RX7, PAQR7, PCMTD2, PDCL, PDE2A, PDGFRA, PDXK, PHF21A, PICALM, PLA2G10, PLXNA1, POU4F1, PPIL1, PPP1R9B, PPP4C, PRKAB2, PRKAG3, PSEN1, PTH, PTPRD, PTPRS, RAB11A, RAC2, RAD51, RAMP3, RARA, RARB, RB1, RCC1, RERE, RNH1, RPL23, RPL24, RSRC1, RUNX1T1, RYBP, S100A13, SETX, SHANK2, SIRT1, SLC8A1, SMARCA4, SMARCAD1, SMC2, SNX21, SOX2, SPTBN2, STAMBP, SUB1, SYK, SYT4, SYT6, TAS2R43, TDRD1, TFAP2A, THRA, TMEM106B, TMEM150C, TNPO3, TP53, TRIM29, TTN, UBR2, UCK1, UCN, UGT1A4, UGT2B11, UNC45B, USP34, VDR, VTN, WARS1, WASF1, XIRP2, XRCC3, YARS2, YPEL5, ZEB2, ZNHIT1

Column: NIHMS1554664-supplement-Sup_DataSet_5.xlsx-GO_MDD-Unnamed_27
Caption: top of the list by performing an incremental enrichment analysis (Methods, see Supplementary Data 4–**5**)  Supplementary Data 5 Gene ontologies of brain disorder risk genes based on cMAGMA
Genes (181): AACS, ACAP2, ACSL1, ACTA1, ADORA1, ADORA2A, AHI1, ANKRD17, APP, ARHGDIA, ATP5IF1, AURKA, B4GALT1, BCAN, BIN1, BIRC5, CABP1, CACNA1C, CACNG8, CAPZB, CARTPT, CBL, CCAR2, CCDC91, CD81, CDK5R1, CEACAM5, CEP152, CETN1, CLCN2, CLP1, CMPK2, CPEB2, CREB1, CSKMT, CTNNB1, CWC27, DAG1, DDAH1, DMAP1, DMRTA2, DR1, DYNLL2, EEF1D, EIF4EBP2, EPHB1, ESRRG, EXOSC10, FDFT1, FEN1, FOXF1, FOXP2, FOXRED2, FSCN2, FTO, FXR1, GAPDH, GATA3, GHR, GMFG, GPD1L, GRIN2A, GSK3B, GTF3C1, HERC1, HES5, HLX, HMGA2, HNRNPA0, HSPH1, IGSF9B, INPP5D, IPO5, IQSEC3, ITGA8, KHSRP, KIF3A, KLHL10, LAT, LATS1, LEO1, LHX2, LMTK2, LRP1, LRP6, LTC4S, LYPLA1, MAP3K7, MAPK1, MCC, MOAP1, MPP2, MPP3, MRPL43, MRPL47, MYDGF, MYOC, NCOA3, NEDD4, NME7, NOS1, NOS3, NPHP4, NRG1, NTRK3, NUSAP1, OTX1, PCID2, PEX11G, PIEZO1, PON3, POT1, POU4F1, PPARG, PPIL2, PPM1B, PPP4R1, PRDM5, PRKAR1B, PSEN1, PTCH1, PTGES3, PTPRJ, RAB34, RANBP1, RANGAP1, RBX1, RPL24, RPRD1A, RPS19, RRAGD, RRP1B, RTN4, S100A9, SARS1, SBDS, SCYL1, SDCBP2, SEC23B, SENP5, SETD5, SEZ6L2, SHH, SHTN1, SIPA1L3, SIRT1, SIX3, SKA3, SLC24A3, SLC34A1, SLC38A2, SMARCD2, SMC3, SNX9, SREBF1, SRRM4, STEAP4, STXBP4, SULT2B1, TAF1L, TARS2, TAS2R20, TBP, TEC, THBS4, THRAP3, TIGAR, TIMM9, TK1, TNIP2, TNKS2, TOX2, TRAP1, TRIM63, TSG101, UGT2A2, VPS4A, WAC, XPOT, XYLB, ZNF750

Column: NIHMS1554664-supplement-Sup_DataSet_5.xlsx-GO_MDD-Unnamed_28
Caption: top of the list by performing an incremental enrichment analysis (Methods, see Supplementary Data 4–**5**)  Supplementary Data 5 Gene ontologies of brain disorder risk genes based on cMAGMA
Genes (181): ABHD6, ACSL3, ACSS3, ACVR1C, AHI1, AKAP6, AKT3, ALKBH4, AMIGO1, ARL4C, ATP6V0A1, AVP, BAX, BCL10, BDKRB2, BMF, C1QTNF3, C6, C7, CAB39, CACNA1A, CACNA1S, CADM4, CAMK2A, CAMK2D, CANX, CAT, CATSPER3, CBL, CCNB1, CDCA5, CELF1, CEP295, CHMP3, CHST12, CLDN15, CREB1, CRHBP, CTBP2, DCP2, DIAPH1, DLL1, DRD2, DUSP3, EIF3B, EIF4G1, ELOF1, ELOVL7, EMG1, EP300, EPHA1, ERBB4, ESPN, ESPNL, ESR2, ESRRG, EXOSC4, EYA1, FARS2, FBXL15, FGF18, FGF8, FOXF2, FOXH1, FPR2, GATA3, GBF1, GBX1, GHR, GINS2, GLS2, GNAT3, GPAT3, GPNMB, GPR37L1, GRID2, GSTM2, HAS2, HERC5, HOXD10, HSF1, HSP90AA1, HYAL3, IFIH1, IGSF22, INPP5K, IPO4, ITGB6, KAT2B, KAT6A, KCNC1, KIF9, KNSTRN, LYN, MACROH2A1, MACROH2A2, MAG, MAPDA, MEF2C, METTL8, MFF, MFHAS1, MIOX, MRPL15, MRPS35, MYH15, MYH7, MYO15A, MYO1G, MYO7A, NCALD, NEBL, NFE2L1, NFKB1, NINL, NOS3, NPR3, NR1D1, NR5A1, NRXN1, PADI4, PDE4D, PES1, PMM1, POU2F1, PPARA, PPID, PPP2R2B, PRKCA, PRKCD, PRKN, PSMC3, PSMC6, PUM2, PURA, RAB7A, RAD18, RANBP2, RANGRF, RAP1A, RBM24, RBX1, RNF138, RPL6, RPS3, RRN3, S100A1, SECISBP2L, SHANK2, SLC22A4, SLC4A11, SNX6, SOX21, SRI, STAP1, STAT5B, SUPT7L, TAFA3, TAMALIN, TAS2R30, TBC1D16, TBX6, TCEA2, TFCP2L1, TOLLIP, TOR1A, TP53, TRAF3, TRAP1, TRIP12, TRPC6, TTYH3, TUBB4A, UCK2, UGT1A9, VAX1, VDAC3, VPS4A, WDR3, YWHAE, ZNF326

Column: NIHMS1554664-supplement-Sup_DataSet_5.xlsx-GO_MDD-Unnamed_29
Caption: top of the list by performing an incremental enrichment analysis (Methods, see Supplementary Data 4–**5**)  Supplementary Data 5 Gene ontologies of brain disorder risk genes based on cMAGMA
Genes (173): AAMDC, ACSL6, ADORA2A, ADRB2, AGAP2, AGO2, AKT3, ANXA1, ARFGEF2, ASS1, BLK, BNIP3L, BOLL, BRD4, BSN, C9, CACNA1S, CACNA2D1, CALM3, CAPN3, CASR, CCK, CCL20, CCNA1, CDH23, CETP, CHORDC1, CHRM3, CHRNA3, CPEB1, CREB1, CRH, CS, CSGALNACT1, CTC1, CUEDC2, DAG1, DBNL, DCLK3, DICER1, DNAJA1, DNAJB1, DPYSL2, DRD2, DRD3, DRD5, DYNLL1, EIF4G1, EIF4H, ELK4, ELP3, EPHB2, ESR2, FBXL20, GABRB2, GPX1, GSTA1, GSTZ1, GUK1, HDAC9, HOXD13, HP1BP3, HPN, HR, IL1B, INPP4B, IWS1, JAG1, KANSL1, KCNK2, KDELR1, KDM2B, KDM4D, KLF7, LAMB2, LDB1, LMOD3, LPIN1, LRRK2, LTA4H, MAPRE1, MEGF10, MEX3D, MILR1, MMS19, MRPL24, MTA2, MVK, MYH10, MYH7B, MYO6, MYOG, NAGS, NCAPG2, NDUFB4, NEURL1, NFKBIZ, NLRC5, NME7, NPEPPS, NR3C1, NRG1, NTM, NUCLEOLIN, PABPN1, PARN, PARS2, PCSK9, PPEF2, PPIB, PPP2R1A, PRIM1, PSEN1, PSMC6, PTPN23, PTPRJ, PTPRT, PYGL, QKI, RAC3, RANGRF, RAPGEF2, RAPGEF3, RBM15, RBM4B, RBPJ, RBSN, REG3A, RERE, REST, RGPD4, RPLP0, RTN4, SCLT1, SEL1L, SFRP1, SHOC2, SLC22A5, SLC23A2, SMYD1, SNX4, SPOCK1, SPTBN5, STMN1, STRA6, STXBP1, SYT16, TAS2R31, TBL1XR1, TBX5, TCF3, TFAP2A, TGFBR1, TIA1, TM9SF4, TMEM88, TOP2A, TRIAP1, TRIM8, TST, TTPA, TUBGCP2, TWSG1, UGT1A8, UPP1, USP22, WDTC1, YBX3, YWHAH, ZBTB16, ZC3H7B, ZFP36L1, ZMYND8

Column: NIHMS1554664-supplement-Sup_DataSet_5.xlsx-GO_MDD-Unnamed_30
Caption: top of the list by performing an incremental enrichment analysis (Methods, see Supplementary Data 4–**5**)  Supplementary Data 5 Gene ontologies of brain disorder risk genes based on cMAGMA
Genes (173): ACTN2, ADA, ADAM8, ADD1, ADK, ADORA2B, AP1AR, AURKB, B3GAT3, BACH2, BAX, BBS2, BCL11A, BCL2, BMPR2, BNIP3, CACNA1D, CAPRIN2, CARD11, CDC73, CDH1, CDK4, CDK5, CENPL, CEP41, CEP76, CHD1L, CHMP2A, CLN5, CMYA5, CNTLN, COL1A1, COPE, CPEB4, CRTAM, CSF3R, DAB1, DCDC2, DDB2, DNAJB2, DRD2, DYNC2LI1, EBF2, EDAR, EIF2B5, EIF3A, ELK4, ENY2, EPHA1, EPHB1, EPHB2, ERBB2, ESR1, ETV2, FBXL20, FKBP11, FOXC1, FOXO3, GRIK4, GSK3B, GSTA2, GTF3C4, H3-3A, HACD1, HIF1A, HMGCL, IKBKB, IMPG2, IPO9, ITPK1, JAKMIP1, KCNN2, KDF1, KDM4B, KDM5A, KHDRBS1, LAMB1, LRP4, MARS1, MCPH1, MPDZ, MRPL9, MRPS24, MT3, MTOR, MTPN, MYBPC2, MYO18A, MYO1C, MYO3A, MYOM1, NFKB1, NOS3, NR4A2, NRAP, NRG2, NTRK2, OAZ3, OSBPL8, PABPC4, PANX1, PARD3, PARK7, PCBP2, PCK1, PDCD5, PDLIM4, PEX7, PGR, PIWIL1, PKDCC, PLEKHM2, POU3F2, PPAN, PPID, PPP1R16A, PPP1R1B, PPP4R2, PRKCD, PRKCZ, PRORP, PROX1, PSMB7, PSMC1, PTEN, PTF1A, PTPMT1, PXN, RAB29, RBM4, REP15, RFX3, RGS8, RIOX2, RNF168, ROBO2, RPL18, RXRG, SERGEF, SIX3, SLC26A7, SLC9A1, SLC9A8, SMYD2, SNCA, SNTB1, SPIRE1, SPTBN2, STAT1, STUB1, SYT4, TADA1, TAS2R38, TFAP2A, TOM1L1, TOP1, TOR1B, TP53, TRPM3, TRPS1, TRPV4, UBE2D1, UBE2D3, UBE2L6, UCK2, UGT1A10, UNC79, URI1, VAX1, VIPR1, WDR75, XIRP2, ZFP36L1

Column: NIHMS1554664-supplement-Sup_DataSet_5.xlsx-GO_MDD-Unnamed_31
Caption: top of the list by performing an incremental enrichment analysis (Methods, see Supplementary Data 4–**5**)  Supplementary Data 5 Gene ontologies of brain disorder risk genes based on cMAGMA
Genes (161): AACS, ABCC6, ACVR1, ADD1, AGXT, ANXA1, AP1S1, APC, ARAP1, ARL3, ASAP1, ASH1L, ATP1A3, AURKB, B3GAT3, B9D1, BAG2, BANK1, BARD1, BIRC2, CACNB2, CAMKV, CASP2, CBL, CBX3, CCDC93, CCP110, CCT7, CD2AP, CD3D, CDA, CDX1, CERS1, CHMP2A, CNTN5, CPEB3, CREB1, CSGALNACT2, CTNNA1, DAGLA, DPYSL2, DRD1, DTX3L, DVL1, ECH1, EEF1G, EFHC1, EGR2, EIF2AK4, ELAVL3, ELOVL3, ELP2, EPC1, EPHB1, ERC1, ESPL1, ESYT2, ETV2, ETV6, F2, FASN, FBXW11, FGF7, FKBP2, FOXN4, FZD2, GNAQ, GOT2, GRID2, H2AZ1, HAGH, HARS1, HAT1, HAX1, HDAC7, HEYL, HMGA2, HNRNPD, HTR1B, ID1, IDH1, IHH, IL2, IL20RB, INPP5K, ITGA6, JMJD1C, KCNJ3, KCTD6, KIF16B, KREMEN2, LARP1, LINGO2, LRP4, MAP3K13, MAP3K7, MAPK3, MAPK8IP3, MBD2, MED15, MRPL49, MTERF4, MYBPHL, MYL12A, NAV3, NBN, NCKAP1L, NFAM1, NLRX1, NR1I3, NTHL1, NTRK2, NUDT12, OLIG3, P2RX5, PCDHB2, PIK3R1, PJA2, POGZ, PPP1R13B, PPP2R5D, PPP3CA, PPP4R2, PRKAA2, PRKCD, PRKD1, PRKN, PSEN1, PTCD3, PYGB, RANBP17, RBFA, RBMS3, RIGI, RNF125, SCD, SENP6, SHH, SKA2, SLC22A6, SLC22A8, SNCA, SRF, STARD7, SYTL1, TAF1B, TAMM41, TIMM50, TNRC6A, TOR1A, TP53BP2, TPR, TRAF5, TRIM32, TSC1, UBE2D3, UCKL1, URI1, VAMP8, XRN1, ZEB2

Column: NIHMS1554664-supplement-Sup_DataSet_5.xlsx-GO_MDD-Unnamed_32
Caption: top of the list by performing an incremental enrichment analysis (Methods, see Supplementary Data 4–**5**)  Supplementary Data 5 Gene ontologies of brain disorder risk genes based on cMAGMA
Genes (161): ACSL3, ACVRL1, AGO1, AGO2, AGT, AK5, ATF2, ATP1A1, BAX, BBC3, BBS4, BFAR, BHMT, BIRC2, BIRC5, CACNA1S, CACNG2, CADM1, CASP6, CDH9, CENPK, CHMP2B, CLOCK, CMPK1, CNOT12, CPEB1, CR2, CYTH1, DHX9, DMXL2, DNA2, DNAJB2, DNAJC2, DRD3, DSEL, ECE1, EDEM2, EFHC1, EGFR, EIF4G2, ELOVL6, EMX2, EPN1, ERAL1, ESPL1, FGF12, FGF18, FGF8, FOXK2, FOXO3, FXR1, FZD7, GFRA2, GRIN1, GRM1, GSK3A, HDAC9, HES5, HSPA5, HTR2A, IFT74, IGF2BP1, IL11, INPP5F, ISYNA1, ITGA6, ITGB5, KAT2B, KCNC1, KDM4D, KLHL20, LEO1, LLGL1, LMOD2, LMTK2, MAPT, MDM2, MRPL17, MST1R, MVK, MYH2, MYH7, MYT1L, NCAPD3, NEFM, NMT1, NOD2, NPAS4, NPY5R, NR2F1, NR4A3, NT5C1A, OAT, OPA1, OTOA, OXCT1, P2RX4, P2RX7, PCMT1, PDE4A, PDE4D, PER1, PFKL, PIK3CG, PINX1, PITX2, PKD2L1, PLCG1, PML, POLR1G, POLR2F, PPIL6, PPP4C, PRC1, PREX1, PRKG1, PSMA1, PTPN11, PTPRJ, QARS1, RAB11A, RBSN, RCOR1, REL, REST, RGS10, ROGDI, ROR1, RORC, SEC14L2, SEC23IP, SELENON, SEMA5A, SLC1A7, SLC22A9, SMARCAD1, SNCA, SOHLH1, SPIDR, SPTBN4, SRI, STOM, STUB1, SYT11, SYT14, TAF12, TANK, THY1, TLR9, TOR1AIP1, TOX2, TRIM28, TTC1, UBE4A, UGT1A7, UNC5D, USB1, UTP23, YWHAE, ZFP36L1, ZNF385B

Column: NIHMS1554664-supplement-Sup_DataSet_5.xlsx-GO_MDD-Unnamed_33
Caption: top of the list by performing an incremental enrichment analysis (Methods, see Supplementary Data 4–**5**)  Supplementary Data 5 Gene ontologies of brain disorder risk genes based on cMAGMA
Genes (158): ABL1, ACSF3, ADORA1, ADRB3, AGPAT5, AHNAK, AIRE, ALKBH2, ALMS1, AMIGO3, ANO4, ARC, ASIC2, ATP2B2, ATP6V1H, ATXN1, AUH, AURKB, BAZ2B, BLNK, CA2, CACNA1A, CACNB2, CACNB3, CAV1, CBL, CCSAP, CD46, CEP131, CEP152, CHD3, CHMP3, CHMP7, CHRNB4, CKAP2, CYB5R3, DALRD3, DCDC2, DNAJB11, DNAJB6, DND1, DRD2, EDN3, EHHADH, EIF4G1, ELAVL1, EPC2, EPHA7, EPHB1, ERI1, ERLIN2, ESR1, EXOC4, FBXL15, FEV, FGF12, FKBP8, FOS, FURIN, FXR2, GATA2, GOSR2, GPR75, GRIA1, GRIN2A, GSK3A, GTF2H3, GYS1, HAUS4, HCN3, HEATR1, HES5, HEYL, HSPD1, HYAL1, IGSF22, ITGAE, KARS1, LDLRAP1, MAN2B1, MAP2K1, MAPT, MAS1, MBD2, MDM2, MLLT11, MRPL10, MT3, MTF1, MYBPC2, NAA50, NDNF, NEFH, NFE2L2, NFIB, NFKB2, NGFR, NIPBL, NOS3, NPHP1, NR1I2, NRG1, NRP1, OLIG2, PAK1, PCDHB3, PIF1, PMP22, PPARD, PPIA, PPP1R36, PPP6C, PRKN, PSMA5, PSMB7, PSMC6, PTGIS, PTPRD, RAB10, RAC2, RAPGEF2, RDX, REST, RNF169, RTF1, SHMT1, SIRT1, SLC4A11, SLC9A1, SORT1, SOX21, SSBP3, STIP1, STRA6, SYT4, SYT8, TAL1, TAOK2, TCEA2, TEN1, TF, THY1, TMEM165, TNIP3, TP53, TRPC7, TSLIG3A, TTN, TYW5, UBA7, UBE4A, UGT1A4, UNC45A, UNC5A, USP33, WNT3, ZNF335, ZNHIT1

Column: NIHMS1554664-supplement-Sup_DataSet_5.xlsx-GO_MDD-Unnamed_34
Caption: top of the list by performing an incremental enrichment analysis (Methods, see Supplementary Data 4–**5**)  Supplementary Data 5 Gene ontologies of brain disorder risk genes based on cMAGMA
Genes (153): ACSM2A, ADGRE2, ALDOA, ALK, ALOX15, ANK3, ANO10, ANXA1, APOL1, AREG, ATP1A3, B3GALT6, BARD1, BCAR1, BDNF, BRAF, BRMS1, CACNA1D, CATSPERD, CBL, CCNA2, CDK5, CHCHD3, CHMP2A, CNR1, COL1A1, CXCL6, DCTN3, DEK, DERL3, DHDH, DNM1L, DOC2A, DRD3, EDN2, EGR1, EIF2B1, ELL, EPS15, EZH2, F2R, FARSA, FGF18, FKBP14, FKBP1C, FSHB, GINS4, GLDC, GNAQ, GNAS, GPAT4, GPER1, GPX1, GRID2IP, GRM2, GTF2B, HDAC9, HIPK2, HSPB1, HYAL3, IL12B, ITGA1, KAT7, KCNIP3, KEAP1, KIDINS220, KIF3B, LLGL1, LUZP1, MAP9, MMP11, MMP2, MRPL55, MTHFD2, NACA, NBN, NBR1, NCBP2, NEK2, NELFA, NF1, NFASC, NFIA, NPAS2, NPHP1, NPLOC4, NPM1, NR1D1, NR6A1, NRCAM, NRXN1, NUCLEOLIN, NUP133, OSR1, OTUB1, P2RX3, P2RX4, P2RX7, PCDHB5, PDCL2, PDK1, PEX5L, PFKP, PHC2, PHF2, PIWIL1, PMAIP1, POU3F3, PPP3CC, PRKAA1, PRKAR1A, PRKCA, PTPRN2, RAPGEF2, RASL11A, RCAN2, RNASEL, RNF19B, RPL11, RPL24, RPL36, RPS14, SDK1, SERPINE1, SETD7, SFPQ, SHH, SIRT1, SIX3, SLC22A4, SLC7A8, SLC8A1, SNW1, SPEF1, STMN1, SUN2, SYBU, TDRD1, THY1, TMOD3, TRIM37, TRIOBP, TRIP6, TTR, TUT1, UBE2D3, UGT2A2, UNC45B, UQCRQ, USP22, USP8, XDH, ZNF521

Column: NIHMS1554664-supplement-Sup_DataSet_5.xlsx-GO_MDD-Unnamed_35
Caption: top of the list by performing an incremental enrichment analysis (Methods, see Supplementary Data 4–**5**)  Supplementary Data 5 Gene ontologies of brain disorder risk genes based on cMAGMA
Genes (150): ACMSD, AGO3, AMER2, ANKRD1, ARID1B, ARL6IP5, ATP6V0A4, ATXN3, BAG3, BAHD1, BIRC2, BOLL, BSND, CAMK1D, CATSPER1, CBY1, CCNB2, CCND1, CDA, CETN3, CHD1, CHST13, CIRBP, CLRN1, CNTFR, CNTRL, COA8, COP1, CPN1, CRHBP, CSF1, DDX49, DFFB, DGAT1, DLD, DLGAP5, DLL1, DNAJA1, DSP, DYNC1LI2, EPHB1, EYS, EZH2, FKBP1A, FNDC4, FOLR1, FOXJ2, FOXP1, FOXP2, FSHB, GALNT3, GMPS, GPI, GPNMB, GPX1, GRM7, GTF2F2, HIF1A, HSPD1, ID2, IDE, IL1B, IMP4, INSR, JAKMIP1, KANSL2, KCNB1, KCNH4, KCTD10, KDELR3, KDM4E, KDM6B, LDLRAP1, LHX2, LIN28A, LLPH, LMF1, MAML3, MARS2, MAVS, MCOLN1, MDFIC, MGMT, MPV17, MRPL16, MTRF1L, MYBPC1, NEK2, NKX3-1, NPY5R, NR5A2, NRG1, NRG2, NRXN1, NTRK2, NUCB2, NUP98, NUSAP1, OLIG2, OTX2, P2RX3, PCDHB6, PDLIM1, PER1, PICK1, PKM, PLA2G5, PPID, PPIF, PPP1R3B, PPP2R2B, PPP3CA, PSMC1, PTGES3, RAB11FIP5, RAC2, RANBP2, RANBP3L, RB1, RBPMS2, RBX1, RET, RP1, RRAS2, RUVBL2, SCN5A, SHOX2, SIKE1, SLC22A5, SLC6A2, SLC8B1, SNX5, SORT1, SOX11, SPPL3, SRF, STAC2, TBK1, THRB, TIA1, TRAF5, TTF1, TUBB4A, UBE3D, UNCX, USP8, YEATS4, ZBTB1, ZFHX3, ZNF540

Column: NIHMS1554664-supplement-Sup_DataSet_5.xlsx-GO_MDD-Unnamed_36
Caption: top of the list by performing an incremental enrichment analysis (Methods, see Supplementary Data 4–**5**)  Supplementary Data 5 Gene ontologies of brain disorder risk genes based on cMAGMA
Genes (143): ACE, ACSM2B, AGPAT3, AHNAK2, ANKLE1, AP2M1, ARL3, ARL8B, AVPR1A, AZIN1, BAG4, BCAR1, CAMTA1, CATSPERE, CCR7, CCSAP, CCT6A, CD3G, CDK1, CDK5, CHRNA2, CHST15, CLCN3, CNTF, COPS4, COPZ1, CUL4A, DAG1, DAND5, DUS4L, EIF2AK3, EP300, ERC1, FBXL5, FERMT1, GABRB2, GABRB3, GABRG2, GAPDHS, GGT7, GIGYF2, GMCL1, GPX1, GRIK3, HAND1, HBS1L, HDAC4, HOXD13, IL1R2, ITGA6, KCNQ1, KIAA0319, KIF18A, KIF23, KIF5A, KLC3, KMT2A, LIN7A, MAGEF1, MAP3K11, MAPK3, MCOLN1, MRPL58, MST1R, MUL1, NIBAN2, NOP53, NOS1, NR4A2, NRG2, NRXN2, OS9, OSBPL3, P2RX4, PAIP2, PALM, PBLD, PCDHB7, PCLO, PHF2, POLDIP3, POLG2, POLR1B, POSTN, PPP1R14B, PPP2R3C, PPP3CB, PRKD1, PSMC2, PTTG1, RAB11FIP3, RAC3, RECQL4, RIMS3, RNF130, ROM1, RP1, RPS11, RRAS2, RTN4, SCP2, SDK1, SFRP4, SGPP1, SHOX2, SIRT4, SLC22A12, SLC32A1, SLC4A2, SMARCA4, SMTNL1, SMYD3, SNCA, SNX20, SPPL3, SQLE, SRF, SUPT5H, TAF4, TAF5, TAT, TCTN3, TDP2, TENM2, THEM5, THRA, TIA1, TIE1, TK2, TNFSF11, TP53, TP53BP2, TRAIP, UBE2M, UBE4A, UNK, USP19, USP3, USP8, XBP1, YWHAE, ZFP36L2, ZNF385D

Column: NIHMS1554664-supplement-Sup_DataSet_5.xlsx-GO_MDD-Unnamed_37
Caption: top of the list by performing an incremental enrichment analysis (Methods, see Supplementary Data 4–**5**)  Supplementary Data 5 Gene ontologies of brain disorder risk genes based on cMAGMA
Genes (138): ACSL5, ACTR2, ACVR1B, ADAM8, AGO2, AGO4, ALOX12, ANKLE2, APEH, APOBEC3H, ASIC3, ATP5F1B, BCL2, BCL6, BIRC5, BLOC1S1, BRD4, BRF2, CACNB4, CALM3, CCK, CEP89, CLU, CMPK1, CMTM6, COL4A2, CPEB4, CREB1, CRH, CXCL8, CYLD, CYP1A1, DUSP2, EDN2, EIF2AK3, EIF4A3, EP300, ERBB4, ERCC3, ERLIN1, ESRRA, FECH, GATC, GBX1, GHSR, GLRX3, GPER1, GPM6A, GRIN3A, GSK3A, HAO2, HNF4G, HNRNPU, INO80, INPP5F, INSR, ISG15, KAT14, KCNB1, KCNK16, KCTD10, KDM5B, KLHL42, LDB1, LMNA, LRP8, MAGI2, MBD2, MED1, MIER1, MLC1, MRPL13, MYBPHL, MYH10, MYH7, NAA35, NAV2, NCALD, NCF1, NETO1, NOS1AP, NPHP3, NR3C1, NSG2, NTRK2, ODAD1, P2RX4, PAIP1, PCDHB15, PDIA4, PKD2, PKP2, PML, POPDC1, PPP2R1A, PPT1, PRM1, PROC, PSMC6, PTCD1, RAB11FIP5, RAD51, RBM14, RHEB, RNF20, RNF31, RPL11, RRAS2, SALL1, SCN5A, SEC24A, SETD2, SLC45A3, SMG6, SOX10, SOX11, SP100, SPOCK3, SREBF1, STAC, STMN1, STXBP6, STYXL1, TCIRG1, TGM2, TK1, TMEM237, TNNC2, TRAT1, TRIM23, TRIM32, TRPM7, TRPV4, USP3, USP8, VDAC2, VPS54, XRCC3
